Paper: PMC13607054
Source: Rummagene, which extracts columns of genes from supplementary tables. Genes are given as human symbols even where the study used another organism, and not in the table's order.

Column: v1.xml-Table_1-Gene
Genes (32): ANKDD1B, ASPA, ASPM, CAPN6, CAPNS2, CDC20B, CDH8, CRTAC1, CYP2C8, DRD2, F10, F7, GALNT9, GDF10, HCAR1, HCAR3, HNF1A, HSPB3, HSPB8, IGSF1, MAB21L1, MCF2, MT1M, MYOCD, PADI3, PLA2G2C, PLAC9, SLC6A14, SLITRK6, TMED6, TMEM132C, TMEM132D

Column: v1.xml-Table_2-Gene
Genes (40): AGT, ANKDD1B, ASPA, ASPM, CA2, CAPN6, CAPNS2, CARTPT, CDC20B, CDH8, COXFA4L3, CRTAC1, CYP2C8, DRD2, ELMOD1, F10, F7, FAM216B, GALNT9, GDF10, HCAR1, HCAR3, HNF1A, HS3ST2, HSPB3, HSPB8, IGSF1, MAB21L1, MCF2, MT1M, MYOCD, PADI3, PLA2G2C, PLAC9, RHOU, SLC6A14, SLITRK6, TMED6, TMEM132C, TMEM132D
